Source: Rummagene, which extracts columns of genes from supplementary tables. Genes are given as human symbols even where the study used another organism, and not in the table's order.

Genes (5): SLC40A1, PDLIM5, SYNM, GRHL3, TNIP1
Column: v1.xml-Table_1-Abbreviation

Paper: PMC13772285
